Gene lists read by software from the paper's tables and supplementary files (Rummagene). Names were converted to human gene symbols, whatever the organism studied; row order is not kept.

Genes (13): KERA, ACTB, SLC7A8, ACTC1, CTXN3, CRYM, FMOD, P4HA3, SIK1, COL11A1, ETFA, ODC1, CTH
Column: mmc2.xlsx-Table_S3-Table_S3_Parameters_of_primer_pairs_used_for_qRT-PCR

Genes (11): KRT5, KRT3, HPS1, HPS3, KRT4, HPS5, HPS4, P2RY10, GPR174, HPS6, GPR34
Column: mmc2.xlsx-Table_S4-Table_S4_The_alignment_statistics_result_with_the_reference_gene_for_all_samples

Paper: PMC12284562
